Paper: PMC4570693
Gene lists read by software from the paper's tables and supplementary files (Rummagene). Names were converted to human gene symbols, whatever the organism studied; row order is not kept.

Column: 40478_2015_Article_231.nxml--Gene_symbol
Caption: regulation of DNA repair. The transcripts within this functional cluster are listed in Table **4**  Genes implicated in DNA repair that were down regulated in SMAv motor neurons compared to both SMAr and WTvEYA1C230052I12RIKSREBF1CHD3FTSJD2CHD8KDM1BBREHBB-B1MLH3MLL5ARPP21
Genes (10): ARPP21, BABAM2, CHD3, CHD8, CMTR1, EYA1, KDM1B, KMT2E, MLH3, SREBF1
